Paper: PMC5782379
Source: Rummagene, which extracts columns of genes from supplementary tables. Genes are given as human symbols even where the study used another organism, and not in the table's order.

Column: 13148_2018_443_MOESM1_ESM.docx-8-Genes
Genes (7): DNMT3B DNMT1 TET3 TET2 DNMT3A GAPDH TET1
